Paper: PMC10778417
Source: Rummagene, which extracts columns of genes from supplementary tables. Genes are given as human symbols even where the study used another organism, and not in the table's order.

Column: animals-14-00172.nxml--Gene
Caption: Biotechnology Co., Ltd. (Shanghai, China), with the gene names and primer information shown in **Table 1**  PCR primer information for internal reference and differentially expressed genesPTGESSFRP1SPP1PLA2G4EKCNJ5PTGS2HCN1β-actin
Genes (7): HCN1, KCNJ5, PLA2G4E, PTGES, PTGS2, SFRP1, SPP1
